Source: Rummagene, which extracts columns of genes from supplementary tables. Genes are given as human symbols even where the study used another organism, and not in the table's order.

Genes (12): ALPI, BEST2, CELF3, CLDN6, DDX25, FABP7, FGF19, IL17REL, KCNB2, RORB, TDRD9, TMPRSS15
Column: Data_Sheet_1.docx-0-Gene_symbol
Caption: 3.330E-1 − MIS18BP1 × 3.697E-1. The details of the 3-gene signature were shown in **Supplementary Table S3**  The information of genes in the 3-gene signature  Click here for additional data file

Paper: PMC7461877
